Paper: PMC12686805 (part 6 of 6)
Gene lists read by software from the paper's tables and supplementary files (Rummagene). Names were converted to human gene symbols, whatever the organism studied; row order is not kept.

Column: Table5.xlsx-7-gene_symbol
Genes (58): ABCC5, ACTR2, ADGRL2, AP1B1, B3GALNT1, BAZ1A, BZW1, CEMIP2, CEP55, CERS3, CLSPN, CPT2, CTSE, DICER1, DLG3, DSE, EPS8, ERMP1, FABP3, FAM184B, FBP1, IL4R, INCENP, KLHL13, LAYN, LIPH, MGST2, MTAP, NAE1, NHSL1, NIPAL1, NUP93, NXPE3, P2RY2, PDE8A, PLD1, RAB35, RALGAPB, RANGAP1, RASSF6, RNASE4, SDR42E1, SH3TC2, SLC45A3, SNRPA1, SOX11, ST3GAL2, STK4, SYTL5, TTC22, TUBB2A, UBE2C, USP12, USP43, UST, XPO6, ZDHHC13, ZW10

Column: Table5.xlsx-8-gene_symbol
Genes (168): ADORA2B, AGPAT4, ALOX15B, ANTXR2, AP1M1, ARL4C, ATP10A, ATP1B3, AUTS2, B3GNT5, B3GNT8, BAG5, BCR, BMP4, BMP7, BNC1, CCL17, CD55, CD70, CDC42EP3, CDC42EP5, CEMIP, CHST10, CHST12, CHST2, CHST3, CLIP4, CNFN, CSF2, CXCR1, CYTH3, DAPK1, DCBLD1, DLC1, DOCK8, DSG3, DUOX1, DUOXA1, EFS, ELK3, ENDOU, EPAS1, EVPL, F2RL2, FABP5, FAM53B, FAT2, FBXL16, FLT4, FOXE1, FOXP4, FRMD4A, FZD10, GABRP, GAL3ST2, GALNT17, GBGT1, GDPD3, GNB4, GPR87, GPRIN3, HOPX, IL18, IRX3, IRX5, IVL, KCNJ15, KCTD15, KIF7, KRT13, KRT14, KRT15, KRT16, KRT17, KRT5, KRT6A, KYAT1, LEF1, LFNG, LIPG, LRATD1, LRRC4B, LRRC8C, LYPD3, MAL, MDFIC, ME1, MFGE8, MINK1, MMD, MMP1, MMP3, MPRIP, MREG, MSN, NBDY, NRG1, NT5E, OPRD1, OSBPL6, OSTM1, PADI1, PARVB, PAX9, PCDH7, PDPN, PHACTR2, PIK3CD, PKIB, PLCE1, PLCH2, PON2, PPL, PTGDR, PTGES, PTPN13, QPCT, RAB31, RDH12, RNF125, S100A12, S100A2, S100A8, S100A9, SASH1, SCARB2, SDC1, SECISBP2L, SEMA3F, SEMA4C, SEMA4F, SFN, SFRP1, SFXN5, SGK1, SH3PXD2A, SIPA1L2, SIX1, SKIL, SLC16A12, SLC36A1, SLC36A4, SLC6A17, SLC9A1, SOX15, SOX2, ST3GAL6, STK26, SYNPO, TFAP2A, TFAP2C, TFPI2, TLE4, TMEM154, TMEM45A, TP63, TRIM29, TRIM62, TSPAN1, TTC14, UBASH3B, UBE2F, UNC13D, VAMP5, WNT3A, WNT4, ZBED2, ZSWIM7

Column: Table5.xlsx-9-gene_symbol
Genes (21): CA7, CD74, CD9, DENND2A, FRZB, GRB7, HLA-DRB1, KCNN4, KIFC3, KLHL3, LAMB1, OPTN, PLEKHG6, PPP1R1B, PRSS22, THSD1, TMEM184A, TNFAIP2, TRPV4, TSPAN5, ZNF703

Column: Table5.xlsx-10-gene_symbol
Genes (38): ARAP3, BICDL1, CAPN5, CCDC85C, CDH6, CFI, CHST4, CRYZ, CTH, FAHD1, FFAR4, HYAL2, LY6E, MGST1, NIT2, PAFAH2, PANX1, PCSK5, PIK3R1, PKP2, PKP4, PLEKHA1, PPARA, PPP4R4, PRDX1, RAB3IP, RASSF4, RHOU, RIDA, RIMKLA, SETD7, SH2B3, SLC25A15, SLITRK4, TECPR1, TM4SF1, TTC19, TTYH2

Column: Table5.xlsx-11-gene_symbol
Genes (106): ABCA13, ABCA2, ADGRV1, ADRA1B, ALCAM, ANOS1, APLN, ARHGAP42, ARHGDIG, ATP6V0A4, ATP6V1C2, AVIL, B3GNT7, BACH1, BCL2A1, CABLES1, CACHD1, CAPN8, CAPS, CD99L2, CDO1, CFAP45, CLDN1, CLIC3, CMTM8, CREG1, CTSH, DAPK2, DCXR, DHRS7, DOC2B, DOCK9, EHD3, EVA1A, FADS1, FAM107B, FAM241B, FGF2, FLT1, FNBP1, FURIN, GDA, GNG12, GREB1, HTR5A, KCNMB4, LBH, LCAT, LOX, LURAP1, MBD3L1, MECOM, MSRB1, MUC16, MYO9A, NEBL, NEDD9, NIBAN2, NRP2, OAT, PAQR6, PCYOX1L, PEMT, PLCD1, PLEKHG1, PLS3, PPP1R14C, PRKCZ, PRRX2, PTPRB, PTPRM, RASGRP1, RASSF10, RGL3, RHOQ, SARDH, SCARA3, SCNN1A, SEMA3E, SESN3, SGMS1, SGMS2, SGPP2, SH2D1B, SHISA2, SLC16A14, SLC22A17, SLC35F2, SLC39A13, SLC48A1, SLC60A1, SOX21, SPATS2L, STMN1, TDRP, TENM4, TGFBR2, TLE1, TMCC3, TMEM213, TMTC1, TP53INP1, TXNDC5, VAV3, VTCN1, ZDHHC14

Column: Table5.xlsx-12-gene_symbol
Genes (82): ADCY1, ADGRG1, AGR2, ANXA3, BEX5, CADM1, CC2D2A, CCDC148, CCDC24, CD59, CFTR, CIMAP1D, CLDN3, CLDN6, DACT2, DCLK1, DHRS13, DNAAF3, ECRG4, EFNA3, FAM107A, FAM131C, FCHO1, FUOM, GAMT, GEM, GMPR, GPSM1, HDAC11, IER3, ITGB2, JAK3, JUN, KIF12, KIF3C, KRT18, KRT23, KRT8, LDLRAD3, LGR5, LMAN1L, LOXL1, MEIS1, MYH10, NAT14, NDNF, NECTIN3, NEK11, NENF, NFATC1, NOTUM, NTN1, OSCP1, PGAP6, PLEKHS1, PODXL, POF1B, PTP4A3, PYROXD2, RASA4B, SAA1, SERPINB9, SLC25A33, SLC35C1, SLC4A8, SMIM1, SOX12, SOX7, SPATA24, SPATA6, STEAP3, SULT4A1, TMEM200A, TNNI3, TTC21A, VIM, VKORC1, VPS26C, VSTM2L, WFDC2, ZNF503, ZNF711

Column: Table5.xlsx-13-gene_symbol
Genes (62): ABCA3, ACACA, ACLY, ACSF2, ACSL5, ARHGEF26, ARID3A, ARRB1, ATP2A3, ATP8A1, BAHCC1, CD14, CEBPA, CHAC2, CMTM4, CYP2J2, CYP7B1, DESI2, ELAPOR1, EPHA5, ERCC4, FADS2, FZD4, GAN, GLT1D1, GPD1L, HERC2, HIPK3, ID2, IL6R, IL6ST, ILDR1, LRIG3, LRP3, LRRC1, MAN1A2, MAN2A1, MGAT4A, MOB1B, MYH14, MYO5C, NUP210, OTX1, PAK1, PAWR, RAB17, RDX, RMND5A, RNF217, ROR1, SDR16C5, SEMA4G, SLC11A2, SLC39A8, SLC7A6, SMIM31, SSTR1, TFF1, TMEM41B, UNC93B1, VEPH1, ZDHHC21

Column: Table5.xlsx-14-gene_symbol
Genes (343): ABCC3, ABCC6, ABHD3, ACADL, ADGRG2, ADGRG6, ADH4, ADRA2A, AHCY, AHCYL2, AK9, ALDH1A1, ALDH2, ALDH5A1, ALDH6A1, AMN, ANGPTL5, ANKRD16, ANKS4B, ANXA13, ANXA4, APOBEC1, APOBR, ARL17A, ARMC12, AS3MT, ATP1A1, ATP1B1, ATP6V1A, BAIAP2L2, BCL2L14, BICC1, BSPRY, C1GALT1, CA2, CA9, CACNA1D, CALM3, CALML4, CBS, CCNJL, CDC42EP1, CDC42EP2, CDC42EP4, CDC50B, CDHR5, CDKN1B, CDX2, CELSR3, CEP126, CEP72, CHDH, CHRM1, CHRNB4, CIDEB, CIDEC, CLBA1, CLCN1, CLCN2, CLCN4, CLDN2, CLGN, CLRN3, CNKSR3, CNP, CREB5, CSAD, CYFIP2, DAO, DCDC2, DHRS11, DNAAF19, DNAAF4, DNAJC10, DNAJC12, DOCK11, DOCK6, DPP4, DRD1, DRD4, DTNA, DUOX2, DUOXA2, E2F5, EEPD1, EFCAB6, EHBP1, ELF3, ELOVL7, ENPEP, ENPP3, EPS8L3, ERBB3, ERN1, ETS2, FAM131B, FAM222A, FBLN1, FBXO46, FGFBP1, FGFR4, FLYWCH1, FNDC4, FOXA3, FXYD6, FZD7, G0S2, GABRE, GAL3ST1, GALNT12, GCA, GCKR, GFPT1, GIPC2, GJB1, GLUL, GMDS, GNE, GPX2, GRAMD1B, GRB14, GRK3, HABP2, HID1, HMGCR, HNF1A, HNF4A, HNF4G, HPN, HRH1, HUNK, ICA1, ICOSLG, IFNLR1, IGFBP4, IGFBPL1, IHO1, IL17RB, IL22RA1, INF2, IQGAP2, IQGAP3, IRF8, ITPRID2, KCNE1, KCNJ11, KCNQ1, KIF1A, KIF21B, KLRG2, KSR1, LAPTM4B, LGALS2, LGALS4, LIFR, LNX1, LONP1, LRAT, MAG, MAP3K1, MAP3K21, MAST2, MCF2L, MCTP2, ME3, MEIS2, MELTF, METTL27, MFF, MGRN1, MIMS2, MKS1, MLLT3, MLXIPL, MNX1, MOCS1, MTARC1, MTARC2, MTMR4, MUC13, MYB, MYO15B, MYO7B, MYRF, NCK2, NCOA7, NECAB2, NEURL1B, NGEF, NLRP6, NME7, NNT, NOL4L, NPAS2, NPC1L1, NPM3, NR5A2, NRGN, NXPH2, OAF, OLFM4, ONECUT1, ONECUT2, OSBP, OSBPL1A, OSGIN1, OTULINL, PCBD1, PCBP3, PCDH1, PCP4L1, PCSK1, PDGFD, PDX1, PDXK, PEBP1, PFN2, PIGR, PIK3AP1, PIK3C2B, PIPOX, PISD, PKD2, PKHD1, PKIG, PLCB1, PLCH1, PLEKHA6, PLOD1, PM20D1, PNPLA3, POLA2, POU2AF3, PPARGC1A, PPP1R14D, PPP1R3B, PPP2R3A, PPP2R3C, PRKAR2B, PROSER2, PROX1, PRR15, PRSS23, PRXL2A, PTGES2, PTPRN2, PXYLP1, PYGL, RAB15, RAB27B, RAVER2, RCAN1, RCAN2, REPS1, RERE, RERG, RGS17, RHOB, RHPN2, RNF128, RNF141, RNF183, RNF43, RRBP1, SCML4, SCT, SCTR, SEMA3B, SH2D4A, SHANK2, SHC2, SHC3, SHROOM3, SIGLEC1, SINHCAF, SIRAL1, SLC1A1, SLC28A3, SLC37A2, SLC37A4, SLC38A3, SLC39A11, SLC39A14, SLC39A4, SLC44A4, SLC4A4, SLC5A1, SMIM22, SMIM38, SMOC1, SNTB1, SOBP, SORBS2, SORD, SOWAHA, SOX6, SP5, SPATA13, SPATA6L, SPP1, SPTLC3, ST3GAL4, STK38L, STX7, SVIP, TAC1, TBC1D14, TBC1D16, TCF7L2, TFF3, THRA, TM4SF4, TMC5, TMCO4, TMEM97, TNFRSF11A, TNFSF13, TNFSF9, TNIK, TNIP3, TPGS2, TPMT, TRAPPC6A, TREML2, TRIM14, TRIQK, TSPAN15, TSPAN3, UGT8, UNC5CL, USH1C, USP28, VIL1, VIPR1, VWA5B2, WDR31, WNK2, ZC3H12D, ZC4H2, ZFP36L2, ZFPM1, ZNF133, ZNF202

Column: Table5.xlsx-15-gene_symbol
Genes (27): ADAM33, ANKRD6, BCAT2, CAMK2D, CREB3L1, DAGLA, DGAT2, ERBB4, GPRC5B, HEY1, INSIG1, MCIDAS, MYRIP, NFIX, NXPH4, PLEKHH3, PRKX, RAMP1, RASSF5, RGCC, RIMBP2, RIPPLY3, SEMA6B, SPNS3, SRPX2, TNFRSF19, TPP1

Column: Table5.xlsx-17-gene_symbol
Genes (25): ASAP3, CA13, CD109, DHRS9, EHD2, FADS3, FMNL2, GALNT18, GJA1, GRK5, HIP1, LPAR3, MNDA, MSRB3, NR2F1, PAM, PLD2, PRAF2, RAPGEF3, RASSF8, S100A16, S100A4, SLC25A12, TMEFF2, UPK1B

Column: Table5.xlsx-20-gene_symbol
Genes (11): ATP10B, CD24, CP, DCC, EFHD2, HEPH, KCNK5, NCEH1, NOXO1, SACK1B, SIDT1

Column: Table5.xlsx-23-gene_symbol
Genes (28): ACOX2, CCDC88C, CDH17, CHN2, CTXND1, DDO, DECR1, DPYS, EPHB2, FAH, FGF9, GCNT2, HACD2, HHEX, IFT140, LGALS9, MAMLD1, MAOB, PKDCC, PLEKHA7, RASAL1, SALL1, SDSL, SEL1L3, SLC15A1, TMEM171, TNFRSF1B, TOX3

Column: Table5.xlsx-24-gene_symbol
Genes (5): AQP5, CSRP2, FAM169A, TSPAN8, VWA2

Column: Table5.xlsx-25-gene_symbol
Genes (28): ALDH3B1, ALPK3, AMOT, ARSJ, CD38, DTX4, FGFR2, FRK, GATA6, GCNT3, GOLM1, KCNE3, MLPH, MTUS1, PLPP2, PPP1R9A, PRDM16, PRR15L, QRFP, RRAGD, SELENBP1, SHH, SLC12A2, SORL1, STARD10, TBC1D30, TFRC, VEGFC
